Paper: PMC7162681
Gene lists read by software from the paper's tables and supplementary files (Rummagene). Names were converted to human gene symbols, whatever the organism studied; row order is not kept.

Column: v1.xml-Table_3-gene_name
Genes (9): ANXA1, CEND1, CGAS, GCFC2, GTPBP10, KRT18, NSFL1C, PNPT1, ROCK2

Column: v1.xml-Table_4-gene_name
Genes (15): AHNAK, ALDH2, ANXA11, ARL5A, ASCC3, FLNA, HEATR1, HRAS, INSR, ITGA6, KRAS, NSFL1C, NUP210, SLC37A4, TP53
